Paper: PMC11836124
Gene lists read by software from the paper's tables and supplementary files (Rummagene). Names were converted to human gene symbols, whatever the organism studied; row order is not kept.

Column: 41467_2025_56998_MOESM1_ESM.pdf-16-Antigen
Genes (11): BCL11B CALB1 CALR MAP2 NFIA RBFOX3 SATB2 SCN3A SCN8A SOX2 TBR1
